Paper: PMC12008863
Gene lists read by software from the paper's tables and supplementary files (Rummagene). Names were converted to human gene symbols, whatever the organism studied; row order is not kept.

Column: 12967_2025_6437_MOESM1_ESM.pdf-0-Gene_names
Genes (12): COL1A1, SFN, CCT4, S100A8, FLNA, TCP1, TMPO, CAPRIN1, EWSR1, RPL6, HNRNPA2B1, PTBP1
